Source: Rummagene, which extracts columns of genes from supplementary tables. Genes are given as human symbols even where the study used another organism, and not in the table's order.

Genes (15): TP53, MET, BRCA2, ALK, IGF1R, KDR, FGFR2, RUNX1T1, ADGRA2, TSC2, RB1, TERT, ABL1, KMT2C, SPEN
Column: ott-14-3921.nxml--Gene
Caption: status. Pathological variants were noted in CDKN2A/B loss, TERT promoter124C>T, TP53 G154S, MET amplification (**Table 2**)  Molecular Profiling of Pre-Pembrolizumab Tumor BiopsyPathogenic variantsMETCDKN2A/BTERTTP53Variants of uncertain significanceABL1KDRALKMLL3BRCA2RB1FGFR2RUNX1T1GPR124SPENIGF1RTSC2

Paper: PMC8254584
